Paper: PMC7940987
Gene lists read by software from the paper's tables and supplementary files (Rummagene). Names were converted to human gene symbols, whatever the organism studied; row order is not kept.

Column: mmc2.xlsx-Sheet1-Unnamed_4
Caption: proteins that were at least 1.5-fold enriched over IgG (p ≤ 0.05) (Figure 4C, **Table S1**)  Table S1. Mass spectrometry analysis, related to Figure 4
Genes (154): AASS, ACOT7, ADAR, ALDH18A1, ARCN1, ATP5F1A, ATP5F1B, ATP5F1C, CAND1, CCT3, CCT6A, COL18A1, COPA, COPB2, COPE, DARS1, DDX1, DDX17, DDX21, DDX39B, DDX3X, DDX5, DHCR7, DHX9, DNAJA1, DNAJB6, DNMT3B, DRG1, EEF1A1, EIF3CL, EIF3D, EIF3F, EIF4A1, EIF4A3, ESPL1, FADS2, FBL, H1-5, HNRNPA0, HNRNPC, HNRNPH1, HNRNPM, HNRNPR, HNRNPU, HSP90AB1, HYOU1, IARS1, IGF2BP1, IGF2BP3, ILF3, KPNA2, L1TD1, LAMB1, LARS1, MATR3, MCM7, NAT10, NKRF, NONO, NPM1, NUP205, OAT, PCBP1, PCBP2, PCNA, PHB1, PHB2, PPP1CA, PPP1CB, PPP1CC, PRKDC, PSIP1, PSMC2, PSMC5, PSMD3, PTBP1, PTBP3, RACK1, RALY, RAN, RBM14, RBM26, RBMX, RPL10, RPL10A, RPL11, RPL14, RPL15, RPL17, RPL18, RPL18A, RPL19, RPL21, RPL22, RPL23, RPL23A, RPL27, RPL28, RPL3, RPL30, RPL32, RPL36, RPL38, RPL4, RPL5, RPL6, RPL7, RPL7A, RPL9, RPLP2, RPS11, RPS12, RPS14, RPS16, RPS18, RPS2, RPS23, RPS27L, RPS3, RPS3A, RPS4X, RPS7, RPS8, RPS9, RSL1D1, SEC61A1, SERPINH1, SF3B1, SLC25A5, SLC25A6, SLC2A1, SLC2A3, SRSF1, SRSF9, STT3A, SUGP2, SYNCRIP, TCP1, TOP2A, TRAP1, TRIM21, TUBA1A, TUBAL3, TUBB, TUBB3, TUFM, UQCRC2, VDAC2, XPO1, XRN2, YBX1, YLPM1, ZNF326, ZNF738

Column: mmc4.xlsx-string_interactions-Table_S3_GO_Protein-protein_interactions_calculated_by_STRING_interaction_database_Related_to_Figure_4_and_transparent_methods
Caption: distinct Cytoplasmic/Translation cluster, which includes ribosomal subunits and translation initiation factors (Figure 4E and **Table S3**)  Table S3. GO protein-protein interactions calculated by STRING interaction database, related to Figure 4 and transparent methods
Genes (107): ALDH18A1, ARCN1, ATP5F1A, ATP5F1C, CCT3, COL18A1, COPA, COPB2, DDX17, DDX21, DDX39B, DDX3X, DHX9, DNAJA1, EEF1A1, EIF3CL, EIF3F, EIF4A1, EIF4A3, HNRNPA0, HNRNPC, HNRNPH1, HNRNPM, HNRNPR, HNRNPU, HSP90AB1, IARS1, IGF2BP1, LARS1, MATR3, NAT10, NPM1, NUP205, PCBP1, PCBP2, PCNA, PHB1, PPP1CB, PPP1CC, PSMC2, PSMC5, PTBP1, RACK1, RAN, RBMX, RPL10, RPL10A, RPL11, RPL14, RPL15, RPL17, RPL18, RPL18A, RPL19, RPL21, RPL22, RPL23, RPL23A, RPL27, RPL28, RPL3, RPL30, RPL32, RPL36, RPL38, RPL4, RPL5, RPL6, RPL7, RPL7A, RPL9, RPLP2, RPS11, RPS12, RPS14, RPS16, RPS18, RPS2, RPS23, RPS27L, RPS3, RPS3A, RPS4X, RPS7, RPS8, RPS9, RSL1D1, SEC61A1, SERPINH1, SF3B1, SLC25A5, SLC25A6, SRSF1, SRSF9, STT3A, SYNCRIP, TCP1, TOP2A, TUBA1A, TUBAL3, TUBB, TUBB3, TUFM, VDAC2, XPO1, XRN2, YBX1

Column: mmc4.xlsx-string_interactions-Unnamed_1
Genes (107): ADAR, ARCN1, ATP5F1B, ATP5F1C, CCT3, CCT6A, COL18A1, COPB2, COPE, DARS1, DDX5, DHX9, EEF1A1, EIF3CL, EIF3D, EIF3F, EIF4A1, EIF4A3, ESPL1, FBL, HNRNPA0, HNRNPH1, HNRNPM, HNRNPR, HNRNPU, HSP90AB1, IARS1, IGF2BP1, IGF2BP3, KPNA2, LAMB1, MCM7, NAT10, NONO, NPM1, NUP205, OAT, PCBP1, PCBP2, PHB2, PPP1CA, PPP1CC, PRKDC, PSMC5, PSMD3, PTBP1, RACK1, RALY, RBMX, RPL10, RPL10A, RPL11, RPL14, RPL15, RPL17, RPL18, RPL18A, RPL19, RPL21, RPL22, RPL23, RPL23A, RPL28, RPL3, RPL30, RPL32, RPL36, RPL38, RPL4, RPL5, RPL6, RPL7, RPL7A, RPL9, RPLP2, RPS11, RPS12, RPS14, RPS16, RPS18, RPS2, RPS23, RPS27L, RPS3, RPS3A, RPS4X, RPS7, RPS8, RPS9, SEC61A1, SF3B1, SLC25A5, SLC25A6, SRSF1, SRSF9, STT3A, SYNCRIP, TCP1, TUBA1A, TUBB, TUBB3, TUFM, VDAC2, XPO1, XRN2, YBX1, YLPM1

Column: mmc3.xlsx-Sheet1-Table_S2_Functional_enrichment_analysis_of_Gene_Ontology_Related_to_Figure_4_and_transparent_methods; mmc3.xlsx-Sheet1-Unnamed_2
Caption: enrichment in terms related to translation, mRNA surveillance, and ribosome components (Figure 4D and **Table S2**)  Table S2. Functional enrichment analysis of Gene Ontology, related to Figure 4 and transparent methods
Genes (149): AASS, ACOT7, ADAR, ALDH18A1, ARCN1, CAND1, CCT3, CCT6A, COL18A1, COPA, COPB2, COPE, DARS1, DDX1, DDX17, DDX21, DDX39B, DDX3X, DDX5, DHCR7, DHX9, DNAJA1, DNAJB6, DNMT3B, DRG1, EEF1A1, EIF3CL, EIF3D, EIF3F, EIF4A1, EIF4A3, ESPL1, FADS2, FBL, H1-5, HNRNPA0, HNRNPC, HNRNPH1, HNRNPM, HNRNPR, HNRNPU, HSP90AB1, HYOU1, IARS1, IGF2BP1, IGF2BP3, ILF3, KPNA2, L1TD1, LAMB1, LARS1, MATR3, MCM7, NAT10, NKRF, NONO, NPM1, NUP205, OAT, PCBP1, PCBP2, PCNA, PHB1, PHB2, PPP1CA, PPP1CB, PPP1CC, PRKDC, PSIP1, PSMC2, PSMC5, PSMD3, PTBP1, PTBP3, RALY, RAN, RBM14, RBM26, RBMX, RPL10, RPL10A, RPL11, RPL14, RPL15, RPL17, RPL18, RPL18A, RPL19, RPL21, RPL22, RPL23, RPL23A, RPL27, RPL28, RPL3, RPL30, RPL32, RPL36, RPL38, RPL4, RPL5, RPL6, RPL7, RPL7A, RPL9, RPLP2, RPS11, RPS12, RPS14, RPS16, RPS18, RPS2, RPS23, RPS27L, RPS3, RPS3A, RPS4X, RPS7, RPS8, RPS9, RSL1D1, SEC61A1, SERPINH1, SF3B1, SLC25A5, SLC25A6, SLC2A1, SLC2A3, SRSF1, SRSF9, STT3A, SUGP2, SYNCRIP, TCP1, TOP2A, TRAP1, TRIM21, TUBA1A, TUBAL3, TUBB, TUBB3, TUFM, UQCRC2, VDAC2, XPO1, XRN2, YBX1, YLPM1, ZNF326

Column: mmc8.xlsx-Sheet1-Table_S7_Primer_sequences_Related_to_Figure_1_2_3_4_5_6_7_and_Transparent_methods
Caption: Table S7. Primer sequences, related to Figures 1, 2, 3, 4, 5, 6, and 7 and transparent methods
Genes (11): GAPDH, GATA4, KLF4, LIN28A, MATR3, NANOG, POU5F1, RPLP0, SOX2, TUBB3, YTHDF1

Column: mmc8.xlsx-Sheet1-Unnamed_4
Caption: Table S7. Primer sequences, related to Figures 1, 2, 3, 4, 5, 6, and 7 and transparent methods
Genes (5): GAPDH, LIN28A, NANOG, POU5F1, YTHDF1
